Paper: PMC8607441
Gene lists read by software from the paper's tables and supplementary files (Rummagene). Names were converted to human gene symbols, whatever the organism studied; row order is not kept.

Column: NIHMS1752483-supplement-MMC4.docx-0-Gene
Caption: known PD-causing or PD-related genes (the list of genes tested can be found on **Supplementary Table 2**)
Genes (42): HTRA2 TBP SLC30A10 FTL DCTN1 POLG GRN SLC20A2 GCH1 ATXN3 TARDBP LRRK2 TH ATP6AP2 UCHL1 PLA2G6 VPS35 PDGFB PRKN GBA1 PRKRA PINK1 TAF1 ATP1A3 PARK7 SLC18A2 SPR PDGFRB SLC6A3 EIF4G1 RAB29 MAPT GIGYF2 FBXO7 SYNJ1 COMT DNAJC13 DNAJC6 ATXN2 SNCA ATN1 ATP13A2
